Paper: PMC6335596 (part 1 of 2)
Gene lists read by software from the paper's tables and supplementary files (Rummagene). Names were converted to human gene symbols, whatever the organism studied; row order is not kept.

Column: mmc2.xlsx-RNA-seq_Day_3_GATA6_Het-Genes_significantly_differentially_expressed_between_H9_and_GATA6_4ins_at_day_3_in_RNA-seq
Caption: and 6,977 genes between H9∗ and hiPSC clones 1 to 3 from patient A (**Table S1**)  Table S1. GATA6 RNA- and ChIP-Sequencing Analyses
Genes (1454): CNKSR3, EPB41L4A, DCPH1, IFIT2, GJA5, COL21A1, PPP1R3E, DTX1, PIEZO1, CHD9NB, CXCL12, SCUBE1, SLC25A48, MRAP2, SMIM24, ARHGAP22, NIBAN1, CASD1, TECRL, GDAP1L1, SYNJ1, LOXL4, CCDC180, UNC13C, ULBP1, RGL1, C3, RELL2, TNFRSF11B, IL20RB, COL8A1, ARHGEF4, DUSP9, ARHGAP40, TNMD, USH1G, CYP39A1, TNFSF14, DUSP14, IFFO2, PCDHA12, PLEKHA6, RAB38, EPPK1, COLEC12, FRMPD4, EDA, TGFB2, GNG2, CCN4, PPP1R9A, DIRAS3, COL4A6, CYP1B1, MAGEA11, KCNS3, ABCA3, ISG15, NEURL1B, HSPG2, GPRASP3, EGFL8, AP4M1, THBS4, ELAVL4, LHFPL1, GRID2, MEGF11, TMEM14B, LLGL2, EXOC6, AFG2A, CCDC33, LOXL3, CD70, DIRAS2, TMEM198, PAX9, HOXD13, GJA4, POLB, CENPVL3, SPNS1, RAPGEF3, NUP210, OLFM1, EBF2, MSH5, WNT5A, ABCA5, COL25A1, VCAM1, CREB5, SPATA2L, LMX1A, CA8, DDR2, FAM9B, TTC4, NRG2, PKLR, SLC30A4, KCNJ2, REPS2, RGMA, DKK3, RPL12, S100A16, OAS1, SHTN1, MAP1A, PAQR6, CFAP144, SELENOT, TLCD2, NCKAP1L, GRM3, SLIT2, ADAM12, ARHGAP28, ADGRG6, PDGFD, ARSI, TAF1L, SLC16A2, SLAMF1, SP6, KCNT1, RTN1, ITGB7, GLRB, VAX1, FA2H, COL17A1, COL13A1, KCNJ10, CCDC152, FTCD, NFASC, UGCG, GNB3, CLTRN, GDF3, SVEP1, LMOD2, DGKK, TRIM55, ELAVL2, MRPL12, RNF125, GALNT18, PKP3, GABRG2, USH2A, ART5, SOX17, NOD2, LEFTY1, SNTB1, BTBD9, SULF1, PIGQ, GPX5, BPIFB4, DSCAM, ITGA9, DEXI, MACC1, ETV3L, MGAT4A, VWF, KCNV1, SLC52A2, DOCK5, DCC, LIMS2, SLC9A3, DIO2, KCND2, CXCL14, PCDH8, PADI2, LYPD5, NUDT4, ATP10A, MAFA, SYNE3, RAB6D, ACOT1, ORC5, FAM135B, AIF1, NEDD9, GAL3ST1, CDC14C, GCK, ATPAF2, CREB3L1, NES, MX2, RASSF5, ATOSA, ARMC7, CFC1, EDNRA, TBR1, CSF1, MFSD6, PRR19, TNFSF9, VIL1, CROT, USH1C, CYP3A43, SLC44A5, PRRT2, AKR1B1, TMEM132E, ACTG2, PPP1R3C, APOL3, CD226, INPP4A, HNRNPA1L3, ANG, PCOLCE, TSHZ1, LPAR3, CELF4, SLC36A2, HOXB3, PIPOX, SDK1, MATN3, CPLX2, GLCE, IGFBPL1, SLAMF7, HOMER2, ALS2CL, CACNA1A, NGFR, UNCX, HMGCLL1, MORC4, NOSTRIN, SERAC1, TPD52L1, CRABP1, CD52, GMCL2, TEX101, STARD9, TMEM100, SERPINF2, TMEM229A, KCNK12, CDH11, LAMA4, KHDRBS2, INCA1, HYPK, NME1-NME2, SPRED1, MAB21L2, RABAC1, CMTM7, KCNQ5, GALNT9, SFRP2, INHBE, GNG5B, JPH2, PPM1K, SAPCD1, SYT10, SPRR2D, DLGAP2, GFOD1, LUZP2, APOC1, BCAT2, UQCRHL, GREM2, LRFN2, A2ML1, NTS, KCNB1, HHLA1, PDE4B, SLC6A4, THSD7A, PABPC3, SIM1, PAMR1, GADD45B, NCOA7, DACT3, COL6A6, CCDC34, CDKN2B, FOXC1, TCEAL5, NPIPB5, OTUD7A, CCDC81, POTEE, BCL6, NODAL, TULP1, JAKMIP3, CD177, KCNQ1, TSLP, ARHGDIG, COL22A1, CAPN12, HYDIN, POLE4, NALF2, ZNF385C, MPZ, PPARGC1B, PAQR5, C5, CA5A, CDKN2C, GPRIN1, CEBPE, ILDR1, PTN, MAL2, HSD11B2, MANEA, BNC1, NRG4, FLT1, CNTN1, EIF5AL1, STXBP5L, PRR29, VIPR2, PLXNA4, ACOXL, SCGB3A2, PPFIBP2, SPHKAP, HNF1B, FZD5, IGFBP3, NEFM, GASK1A, ZNF488, FOXA1, RIBC2, HS6ST3, COL6A5, CORO2B, TLCD4, TXNIP, SYT7, GYPC, RAD51C, ACTA1, SMIM26, DSCAML1, DNAH5, MMP19, TNNC1, TM7SF2, LSAMP, KCNA5, CCDC182, SPTBN5, SYT6, OSGIN1, COL4A2, LRRC55, CPNE9, FAM43A, ATP6V0E2, ME3, BSPRY, CYBRD1, EIF2S3B, NICOL1, ASS1, COL3A1, PTGFR, GRP, CALHM5, CACNB4, CENPF, PLAU, PXDC1, GFY, SYT9, CNTFR, PABPC4L, PPP1R2B, EXOC1L, ATP6V0D2, ENTREP1, IL34, PTCHD4, GSTA1, GCNT2, IGFL3, NIN, MGLL, KIFC3, ANTKMT, ANPEP, CYRIA, ALPK2, COL18A1, FABP7, GEMIN5, FSTL5, ADGRG7, PCDHGB5, TK1, CRLF1, CYP2C8, TDRD7, ZCRB1, ST3GAL5, UBE2QL1, STX11, SLC49A3, SOX21, HEG1, N4BP2L1, FOXI1, PDE11A, S100A10, ITGA4, TNNT1, PCTP, ALK, SPTB, EDN1, SSTR1, CXCR4, KCNAB2, HMGA2, SKIDA1, RFK, PRICKLE1, TCEAL2, HS3ST1, PEG10, CDK3, CRABP2, ZNF385A, NPTX1, FRRS1, TFCP2L1, CPB1, SLC16A14, KCNJ5, RHPN2, MITF, SFN, REEP2, NPPB, KCNK17, C5orf63, TDRP, GPR151, DPF3, MESP2, MUC3A, PTGES, RAPGEF5, TLX2, NPY1R, CSPG5, RAB37, GLT1D1, SHE, THSD7B, GATA4, EPHA6, IK, L3MBTL4, LOXHD1, C2orf72, RAB36, PAX6, PHYHIP, LRRC32, FGFBP3, PENK, MRPL22, UNC79, PLCL1, CD109, PRAP1, MYO5C, SOX7, RUNX1, CRHBP, FGF9, NFIC, RASGRP1, OLFML1, IGF2, ANKRD13A, RTL4, MAF, KRT20, RIMS4, WSCD2, PNMA8B, GDF10, LPL, PLCB1, TRIM67, MACIR, TUSC1, ADGRG3, RFPL2, PPIP5K1, SLC9A5, CHST4, AACS, CTNND2, CCND2, TMCC3, DENND2C, MSRB3, GCKR, TENM2, HS3ST2, NTN5, SAMD4A, ZDHHC22, RSPO4, AOC3, CHP2, STK38L, QPCT, ACKR3, EGLN3, COL24A1, LTBR, PPP1R1B, FRZB, ENTREP2, GLUD2, CD44, ADAMTS9, CAPN14, SLC7A14, WNT4, AZU1, TMEM132B, RWDD1, FMN2, HRC, PCSK1N, HTRA1, PARD3B, SPINK9, NQO1, NRP2, GATM, PANX2, BRSK2, HNMT, SLCO2A1, RCAN1, LPAR6, GATA2, SNCG, CHODL, NME2, CTSF, PTTG2, ERVW-1, PAPLN, AGFG2, SMOC2, CR1L, SERTAD4, HPS5, TMEM255A, PTPN5, RALYL, NOTCH4, PPP1R14C, TM4SF18, FKBP1C, PCDHGA11, PROM2, VAMP1, RP1, TMC2, CPNE4, CDH3, GRIK4, S1PR3, LRRC61, ENPEP, ITLN2, WNT2B, ZNF48, PAX7, SLC5A9, CFAP300, IGDCC3, EML5, PSD2, RNASE1, DCAF12L2, KAZN, MDGA1, GPRC5C, ANKS1B, LRRC4C, MSX1, TSHZ3, HHIPL2, SOX9, CCDC170, ACP3, CPLX1, SEZ6L, PLAAT3, KANTR, SARM1, LRRC7, TFAP2B, ADAM28, CACFD1, DPP10, MEGF10, PDE1C, RAX, CRYZ, ADCY10, DES, TLE6, MYL11, OCA2, NCAM1, GRAP2, ARID5B, COL4A1, ICAM5, NIPAL1, AFAP1L1, FIBCD1, C11orf65, RBM11, LUM, ZSCAN5B, RAMP2, F2RL2, RPL26, CYP3A5, NPY5R, PRIMA1, MYOCD, SEMA3C, MYC, IL20RA, KCNE3, PLCG2, C1GALT1, PORCN, PLPP4, LEF1, EMP3, ZEB2, GABRP, B3GNT2, RHOV, COL4A5, SERPINB9, TNFRSF1B, ECHDC3, DNAJA4, MN1, PTH1R, SPHK2, SHISA6, NLRP2, EFNA5, GPSM3, SLAIN1, MAFB, RGMB, NKX2-5, JPH4, HCN4, BCL6B, SCEL, HSD17B14, H2BC21, TGFA, ICAM1, XKR6, SHOX2, STK26, NGEF, TMEM170B, ABHD3, TMC5, RIPPLY1, RYR3, PIP5K1B, ZNF726, ZMAT4, LRRC36, STYXL2, TRIM14, PGAM4, MPP7, LRRK1, ITGA8, IL17RA, ASPG, PSKH2, DRC7, JAG1, HIC1, MYRIP, ST8SIA6, MT3, TMEM47, IL11, ZDHHC1, INHBB, CTXND1, CTNNA3, GREB1, OAS3, CNIH3, GEM, PYCARD, IVNS1ABP, EIF4EBP3, FUT3, LGR5, PRSS2, SSX5, MATCAP2, ZNF683, TAFA2, LRIG1, MYL9, POSTN, FGFR2, APOA2, TMEM38A, SLCO5A1, KCNJ15, SLC17A7, SLC25A12, TBX10, ZC3H11B, ZNF25, AMIGO2, TEK, FIBIN, CAMKMT, TMEM62, STK31, PPP1R17, SLC16A7, CDH24, CPNE5, WSCD1, ADRB2, KCNH6, RAB17, CRB3, KCNC1, HID1, CCDC141, EID2, H2BC18, CCL2, PHOSPHO1, TMIE, BICDL1, ANO5, MANSC1, MCTP2, IL1RAPL1, HEY2, ELFN1, HPCAL4, H2BC15, CFTR, PHYHIPL, IL17D, TWIST1, TBX6, SNX10, CA12, TMOD1, RASSF10, CD300E, KREMEN2, HNF4A, TLE2, UGT8, DPEP1, SLC24A3, ANGPT4, FMOD, SORCS1, ELN, MAP6, SPRY3, SPINK5, ITPKB, FILIP1L, GLIS3, GALNT10, CHRNA1, ABCC9, PCSK9, HMCN1, EXD1, KIRREL2, RGCC, DGKG, DKK4, H2AC6, PCDHGC3, ATP1A2, ALX1, BHLHE22, PWWP3B, ANO7, KLHL13, HAPLN1, SIX3, NID2, ADAMTS17, NAPRT, NPIPB12, PACSIN1, C15orf61, STAC, EHHADH, SLC16A10, LBH, STAC2, ISM1, BOLA2B, EFNA1, SLC41A2, LGALS3BP, B3GAT2, ZDHHC21, CAMK2A, ERMP1, PTPRR, TWIST2, PRR16, ERVH48-1, GPR39, ENPP2, CLDN3, SMAP2, ST6GALNAC5, KCNF1, ZDHHC15, CNNM1, MYOM2, KIF4B, TUBA4A, KCTD19, LMO2, PRND, TRPC5, NME3, CFAP46, CST3, VEPH1, CMKLR1, LMNTD1, C11orf87, PTGER4, CCN3, RNF224, HHEX, ISLR, TUNAR, EVX1, COX6B2, KLK6, ACTN3, PDLIM1, SSUH2, DKK1, HOXB13, IL9R, PDE4D, GIPR, H4C11, CRIP3, PCDHGC4, PRKD1, TRIL, STRA6, SERPINA1, H2AC11, FAM167A, ITGA7, KIF13B, MROH1, SEMA3A, KSR2, LMX1B, TYW3, NRCAM, APLNR, ABTB2, KIAA0319, SH3GL2, GUCY1A2, ANKRD1, TMEM221, FAAH, HSPA6, CHST8, GNB5, FLRT2, ZNF628, RARB, IP6K3, LYPD1, CACNA1G, IQSEC3, TENT5C, E2F8, LGR6, SLC7A3, BMP7, RCSD1, CAMK1G, COBL, CILK1, CYBA, PKNOX2, OPCML, H4C5, GATA3, SLC10A4, TNS1, IRX1, GALNT14, RAB6C, ROBO2, SLC8A1, CASQ2, IDUA, CBLN1, SLC36A3, NGF, SHD, SEMA3D, PCDHA7, ANGPT1, TBX2, SAMD5, C1QTNF1, KLHL3, LRRN4, GABRA6, FAT4, ADGRD1, ZFPM2, BRINP1, RAMACL, IFI6, PCDHGC5, IGFBP6, ADGRA1, DRC3, DOCK3, RAB25, C2orf15, SPACA6, PLAAT5, SLC25A10, PODXL, EFNB1, CHRNA3, CD274, CCDC177, NFAM1, HDC, OR52A1, STC1, COL5A3, ILK, AKR1C3, VAV3, SLC6A1, RCN3, GPR83, NTM, ADK, TRIM4, ACRBP, FOLR1, TMEM141, NCR1, ONECUT2, DPYD, MYH11, FGF19, SLC24A2, LGI2, GRIA1, CLN3, PLD5, IL23R, PCSK2, DOCK8, LRRC15, CRIPTO3, FOXF1, PDGFRA, FBXL6, NFIA, RCAN3, TMEM31, SSTR2, C1orf94, RPH3A, HRH2, FAM216A, POU2AF1, ISLR2, WT1, CXXC5, ERBB4, RASSF9, GP6, FAM50B, PRSS16, KCNIP1, OLR1, CRYM, TMEM45B, MICAL2, BLOC1S1, EPS8, DDIT4L, GNRH1, CCDC78, RASGRF2, FBLN7, DAPK2, ZCCHC12, SNAI1, MYOZ3, FOXO1, PRELP, TSPAN2, LEFTY2, RELN, NTRK2, ABCA1, GUCY1A1, FUT9, SORCS2, ENPP4, B3GNT5, SLC37A1, ALDH1A1, ACSM4, AJAP1, APLN, LMTK1, DMBX1, DYNLT5, PALM3, CRX, ZNF843, HES1, PRKCQ, RPRM, FGF4, OSBPL10, KCNA4, IRX3, COBLL1, LINGO1, CACNA2D3, WFDC2, SLC46A3, DUSP4, PKHD1L1, PCDHB3, SOWAHD, NOD1, TNFAIP8, MAPK11, GPRIN2, TFEB, LHFPL6, ARFGEF3, CLEC2D, CSMD2, LURAP1L, SLC44A3, KIF1A, KCNH1, ECHDC2, FOXA3, PCDHGB4, ZSWIM5, ZGRF1, EGF, RPS24, DGKI, SLITRK6, DGAT2, INPP4B, PLEKHA7, C22orf42, TMEM178B, KRT15, NFATC4, LRIT3, EMB, GRM4, ITPR1, NME8, ACSL1, ABCG1, AARD, ST6GALNAC3, GDF6, LAPTM5, ASPDH, MYO3A, SLC5A12, CASZ1, E2F2, FGF3, FAM184A, CAPN13, DLL3, CXCL6, DIAPH2, MESP1, LAYN, PPFIA2, DNAAF8, CLVS2, MTUS1, TMEM154, CBR1, RPEL1, SAMD12, MAGEC3, DCAF12L1, DIO3, FGF11, PTMA, GADD45G, PAG1, SLITRK3, ARHGAP9, APOE, ANKRD18B, RBFOX1, ALDH1A3, ELOVL7, EYA4, PDK1, BGN, NPAP1, ARSL, SP8, PEX39, CEBPZOS, MYL5, CAMK2D, SFTPD, MEGF6, RAB40A, FAM20A, S100A13, LRAT, MEIS1, AGBL4, IL33R, GABRE, IGFBP7, AIRE, PLGLB1, PAPPA, RIMBP3, AGL, ZNF157, RAI2, NR4A2, C1QTNF6, ETV3, MAMLD1, WDR72, PDE2A, CNR1, WNT9B, SERPINE2, HACD2, TLE1, EFEMP1, TCERG1L, UNC5A, NIPAL4, FANCL, GOLT1A, TMEM63A, NPDC1, NDUFAF2, IFT46, RUMY2, FRMPD2, MYO15B, GLI1, RGS2, PGF, TFAP2D, CACNA1C, S100Z, TRH, IL6, NOS1, ARHGAP18, ABLIM3, FSTL4, GREM1, NPIPA3, MYOT, MUC12, TIPE1, ARHGAP4, SHISAL2A, PRSS51, SLC34A3, GALM, DPP6, OVOL2, RUBCNL, ADAMTS15, IMPA1, PRMT2IP, LRATD2, ZNF724, BRDT, CNTN3, PEX5L, ABCD1, RGS7BP, DACH1, HMGN5, FBXL7, FZD8, CERKL, STMN2, PCP4L1, ADAMTS20, DACT1, MYH8, GRIP2, PUS7L, ALDH3A2, TRADD, FNDC4, TENM1, ATP8B3, LDB2, WLS, POTEI, IL1RAPL2, PIEZO2, DLL1, IRX5, TPGS1, PHC3, KCNH8, STT3B, SNAI2, QNG1, SLC40A1, CDH18, DRD1, GAPT, MMP15, MAGI2, DRD5, NKX6-1, ADAMTS2, PLEKHG4, CSNK2A3, MXRA5, SPAG6, KITLG, SOD3, GRM1, TPPP3, CDH23, CTNNA2, TCF15, SETSIP, CPO, KCNH7, EPAS1, INSYN1, CSNK1A1L, EPHA3, NACA2, EMID1, VASN, GFRA2, OLFML2A, ARRDC3, NRIP3, ALDH1L2, AQP3, MNX1, MDGA2, CAPN11, TMEM255B, DKK2, LRRC63, ENG, ZSCAN23, HES6, ADGRF4, KLHL29, FHOD1, NELL1, GMPR, OAF, AMOT, LRIT2, MTHFSD, SPINK1, IER5L, SORBS2, CD248, ABCC4, VSIG1, ITIH2, AQP11, FMN1, BEST1, NOXA1, NLRP12, MAN1C1, GPR137B, PDE1B, GPC5, ADAM19, ESRRG, VGLL2, PDGFA, ID2, BCAS1, CHRNB4, BMAL2, SSC5D, RASGRP3, TCAP, CEBPA, SLC52A3, NPIPB2, LRRC8B, SIX2, DMBT1, IRAK4, SYNDIG1, STAMBPL1, SOX30, H3-5, GBX1, ATP12A, CTCFL, LIPG, SEMA5B, SSX1, COMMD8, CRB2, MPPED2, HES4, MTSS1, EPSTI1, TBC1D26, CD55, RCOR3, CSMD3, ADGRD2, GSTA2, PDGFC, CCBE1, GATA5, ANKRD55, NTRK3, CDH12, CYP24A1, MMP23B, C20orf203, CSDC2, HECW1, NLRP7, ADGRG2, RPS10-NUDT3, STAT4, CLDN2, PDGFRL, MYLK3, BCAT1, HNRNPA1L2, RIOX2, RHPN1, RASSF7, ATF5, CLDN24, C10orf71, IL1R1, CFAP54, MARCHF3, SOAT2, HAND1, CYP3A4, GCH1, TMEM179, SLFN13, CYGB, CEBPD, FEZ1, MGARP, AMMECR1, CPXM2, SCHIP1, ADAM32, C3orf70, F2RL1, UBL3, RHOD, MTNR1A

Column: mmc2.xlsx-RNA-seq_Day_3_GATA6_Het-Unnamed_13
Caption: and 6,977 genes between H9∗ and hiPSC clones 1 to 3 from patient A (**Table S1**)  Table S1. GATA6 RNA- and ChIP-Sequencing Analyses
Genes (1461): ELOVL7, NANOGP8, ABCA1, LRIG1, TCF15, SORCS1, WNT4, ANG, ST3GAL5, MYO18A, CTNNA3, HYDIN, SCUBE1, MYL5, CYP3A5, ICAM5, CELF4, TMEM38A, LRRC8B, ADAM32, FAT4, CBLN1, OLFML2A, RAB38, SLC7A14, GREM2, SLC7A3, JPH2, NLRP7, OAS3, CNKSR3, DACT3, KIF1A, TECRL, ATF5, SAPCD1, AGFG2, RABAC1, STAT4, RPL26, TMEM132B, CASQ2, IL33R, FTCD, ZNF683, HCN4, ECHDC2, VAV3, H4C5, S100Z, VAMP1, ADGRG7, HOMER2, PAPLN, FZD5, SSTR1, INCA1, KCNAB2, GPX5, EMID1, CHP2, FGF3, ALDH1A3, ANKRD55, CENPVL3, ZDHHC22, PGAM4, CFAP46, PRND, TFAP2B, N4BP2L1, QNG1, ITPR1, LGR5, COL25A1, HNF4A, CHST8, BMAL2, MATCAP2, HNRNPA1L2, GNG5B, LRRC61, LRRC7, MYOZ3, LDB2, CNTN3, LRRC15, FEZ1, SPACA6, PLPP4, CRHBP, ITLN2, TFCP2L1, INHBE, EXD1, STAC2, GSTA2, OCA2, IK, RCAN3, HSD11B2, PCP4L1, FMOD, SUMO2, MSRB3, RHPN1, INPP4B, ATP6V0D2, RAI2, GLRB, IDS, VASN, SPRED1, PYCARD, ANGPT4, ADGRG2, HTRA1, TRIM14, ARHGAP40, THTPA, LRATD2, COBL, PIP5K1B, MAGEA11, RHPN2, STC1, KCNA5, RBM11, TMEM255A, GRIP2, DCC, COL18A1, H2AC6, TULP1, LRRK1, OLR1, MGAT4A, GREB1, PTN, TENT5C, GEM, LYPD5, USH1C, PPFIA2, CST3, DIAPH2, CCDC170, COL6A6, BTBD9, GADD45B, CYBRD1, CDH3, EIF2S3B, EIF4EBP3, ARHGAP18, TM7SF2, COMMD8, COL17A1, STRA6, HID1, NALF2, IFT46, MT3, SNAI1, PALM3, CLTRN, ABCA3, PDE2A, SLC34A3, NRCAM, ISLR, SCEL, CCBE1, H2AC11, FRMPD4, PKLR, ARRDC3, RASSF9, GCNT2, MFSD6, LOXHD1, CXCR4, AKR1C3, OTUD7A, ZNF385C, PAMR1, GJA5, TMEM255B, ALK, PSKH2, HOXD13, NTS, TEK, DNAAF8, TK1, SCGB3A2, CD248, PRR19, HAPLN1, SLC16A2, NOSTRIN, MAP1LC3B2, CD274, CMKLR1, F2RL2, SLCO2A1, TFAP2D, KCNA4, IL20RB, IL11, S100A10, VEPH1, NACA2, ARHGAP22, RAX, POTEE, ARHGAP9, PCDHGB5, LPAR3, RPEL1, SEMA5B, NRP2, PCDHGA11, MRPL22, TNFRSF1B, ACOXL, GYPC, CYP24A1, ETV3, DUSP4, PCDHA12, OSGIN1, CSF1, UBXN6, TMEM100, ACSM4, MYL11, SPHKAP, COL3A1, ISM1, IGFBPL1, PCDHB3, CCDC33, ANKRD18B, SLC25A48, TMEM62, GLI1, MAFB, LRFN2, SSTR2, PTMA, HSPA6, RARB, ERBB4, NGEF, H3-5, FAM43A, INPP4A, NLRP12, PHC3, TENM2, RCN3, POSTN, PDE1C, GALM, MANSC1, BGN, CNNM1, LMX1A, DDIT4L, SYT7, PPP1R2B, PTTG2, CSDC2, TRH, CRYZ, TMC2, EGFL8, DIRAS3, PDE4D, LAPTM5, B3GAT2, CXXC5, SULF1, KRT20, FAM216A, RELN, CRIPTO3, CDKN2B, PENK, IGFBP7, OAS1, ARSI, ACP3, CSNK2A3, NFATC4, PHOSPHO1, FOXI1, CSMD3, TXNIP, TLCD2, RASGRP1, ERVW-1, PLCG2, GNB5, TRIL, MEGF11, SLC16A7, SPATA2L, XKR6, MROH1, DLL3, NCOR2, CDH23, GABRG2, KCNT1, CALHM5, ACTG2, GRM1, RAB35, IGDCC3, RHOV, KLHL29, OLFML1, ALS2CL, CILK1, H2BC21, VIL1, IL1RAPL2, DACT1, CRYM, CACNA2D3, COBLL1, CAMK1G, KLHL13, CFTR, CD300E, PGF, MMP23B, RIBC2, PPP1R14C, TPPP3, ERVH48-1, OPCML, ZSCAN23, IRX1, ISG15, ZNF25, PCDHGC5, HS3ST1, ZMAT4, ADRB2, KAZN, FRRS1, EVX1, NQO1, FAM184A, APOE, TLX2, SERTAD4, HS6ST3, CSNK1A1L, SPINK9, OSBPL10, THSD7B, MCTP2, B3GNT2, SPTB, EPSTI1, SHD, TNFAIP8, BSPRY, IL9R, SYT10, SLAMF1, MYO5C, GRID2, SMIM26, FMN2, CPLX1, KIRREL2, ZSCAN5B, CHRNB4, CYBA, CCDC78, GATM, ADGRA1, C11orf87, LIPG, ANKRD13A, EDNRA, PKNOX2, HSPG2, BLOC1S1, MYO15B, ID2, RASSF10, ADAMTS9, SPHK2, ICAM1, SOX7, NIBAN1, FIBIN, LGI2, KCNE3, FOXA1, LGR6, PDE11A, REPS2, WNT5A, SERPINB9, TBR1, RAMACL, EPAS1, CERKL, ITGA4, GCKR, NPIPA3, PIEZO1, CTXND1, PWWP3B, LHFPL1, LTBR, CPNE9, TRPC5, TMEM45B, BPIFB4, KIAA0319, ABTB2, PPP1R1B, APOA2, CSPG5, KCNS3, CMTM7, CPO, MPPED2, DNAJA4, TCEAL2, SMOC2, GATA2, DAPK2, SLC24A3, COL8A1, CRB2, ZDHHC21, EID2, FOXO1, EGLN3, IGF2, NES, PRAP1, WT1, SAMD5, RGCC, ZCRB1, ILDR1, CLVS2, NPY1R, SMAP2, PHYHIPL, DRD1, IL1R1, RAMP2, GREM1, PLXNA4, CPNE4, GALNT9, POLE4, PRDX1, FRMPD2, KCNIP1, BCAT1, FOLR1, DKK2, TUNAR, ADAMTS17, SNCG, SLC52A2, CREB5, SOD3, POU2AF1, PEX39, TCERG1L, PAQR5, FMN1, TLE1, LRAT, E2F8, SLC52A3, CAPN12, CRX, ADCY10, RYR3, FAAH, THSD7A, LUZP2, CD226, SLCO5A1, MAP1A, TMIE, NRIP3, IL34, ITGA7, TNNT1, SLC25A10, UGT8, FOXF1, RIOX2, SIM1, MNX1, DNAH5, ISLR2, PCDHGC4, DPP6, HMGA2, NME2, SDK1, ZNF157, LRRC36, DRD5, DPP10, CROT, HEG1, GCK, APLN, MAPK11, MAP6, FAM9B, ARFGEF3, NOD2, NCR1, ARSL, SERAC1, ACTA1, C1GALT1, ADK, AARD, PDGFRA, GCH1, SPINK5, LUM, FUT9, PRR29, SHOX2, DKK4, IGFBP6, SLC5A9, SCHIP1, CORO2B, ZNF385A, RGL1, CAMK2A, AOC3, SLC10A4, IL17RA, PRSS51, STAC, MYOM2, HOXB3, ADAMTS20, CPXM2, KCNJ15, HYPK, ARHGDIG, RPS10-NUDT3, SLC17A7, TAFA2, CSMD2, DMBT1, STK38L, ACTN3, RPL12, SLC44A5, SORBS2, HNMT, SIX2, TMEM47, GFOD1, KSR2, CPNE5, LOXL4, SOAT2, FANCL, HIC1, JPH4, C20orf203, DIO2, SLC49A3, NICOL1, CD177, AACS, TNS1, STARD9, F2RL1, FOXC1, ENPEP, ADGRD2, ENTREP2, KCNJ10, VCAM1, FUT3, RAB25, LINGO1, LHFPL6, NOD1, INSYN1, TRADD, SAMD4A, UGCG, MYRIP, SPRR2D, C1orf94, PAX9, CDKN2C, CA5A, CHRNA1, NPPB, ROBO2, PDLIM1, BICDL1, MSH5, IVNS1ABP, CLDN2, KCNV1, PROM2, SLAMF7, SP8, LRIT3, EMP3, SLFN13, KCNF1, ALX1, IP6K3, GAL3ST1, FLT1, DYNLT5, ADAM28, TBX6, TMEM14B, RNF125, HMCN1, TMEM31, PCOLCE, PCSK2, DRC3, ELFN1, GEMIN5, USH1G, ATP1A2, HPS5, DDR2, FAM20A, ANKS1B, NUDT4, RBM8A, NOXA1, ANKRD1, ADAM12, NCOA7, ZNF488, MUC3A, FABP7, MMP15, CDH11, HOXB13, PPP1R3E, RAB36, TRIM55, ERMP1, NGFR, NIPAL4, COL13A1, LPL, MAMLD1, SP6, HHIPL2, HHLA1, SLC6A1, NPDC1, PTPN5, TSPAN2, TDRP, SOX9, TMCC3, ARHGAP28, RUNX1, ABCA5, TENM1, S100A16, CASD1, ADGRF4, AQP11, PKHD1L1, COLEC12, DOCK8, PLEKHG4, TMEM179, C15orf61, TCAP, RTL4, TNFSF9, CTCFL, RASSF7, SPNS1, RCOR3, MAFA, B3GNT5, NPAP1, ITPKB, ECHDC3, EGF, TTC4, OR52A1, CCL2, MESP1, C22orf42, DGKK, CEBPA, SHE, GDF3, AJAP1, WFDC2, SPINK1, SFTPD, AFAP1L1, SSC5D, HRC, NFASC, SYNDIG1, PTGES, COL4A2, KIF13B, SLC36A3, ALPK2, C1QTNF1, MRAP2, DGKI, IL20RA, MTHFSD, WSCD2, RIMS4, DPEP1, CA8, SOX21, UNCX, KRT15, PTCHD4, GNRH1, TGFB2, ALDH3A2, RALYL, PDGFRL, MYO3A, CCDC81, IL6, GOLT1A, CFAP144, LAYN, PPIP5K1, GLUD2, LYPD1, GMPR, SLC41A2, NPIPB5, MDGA2, PCDHGC3, CD109, FAM167A, FGF4, GPC5, FOXA3, RTN1, EDA, LRRN4, CAPN11, AP4M1, TMEM154, CCN4, MTUS1, SLC24A2, CHST4, TMEM63A, PIEZO2, PEG10, MEGF10, GRP, DTX1, C2orf72, CLEC2D, GPRIN1, SNTB1, SLITRK6, SSX5, STX11, CRLF1, KCNC1, CYP39A1, C1QTNF6, TLCD4, SH3GL2, PIPOX, SYT9, PDGFD, JAG1, GDAP1L1, CACNA1G, PPP1R3C, DHFR, PPARGC1B, PARD3B, GPSM3, GRAP2, KCNJ2, SORCS2, ABCG1, HMGCLL1, MAGI2, KLHL3, AIRE, RCSD1, NIPAL1, NCAM1, LAMA4, PNMA8B, NRG4, CA12, ABHD3, SSX1, CCDC180, INHBB, ZNF805, IL1RAPL1, CDH24, FNDC4, ADAM19, GUCY1A2, EIF5AL1, POTEI, SOX30, MYL9, BHLHE22, SNX10, PDE4B, SLC9A3, HES4, NPTX1, CCND2, PABPC3, MRPL12, PLAAT3, PPP1R17, ENG, ASS1, POLB, RAD51C, CDK3, UBL3, CD55, HSD17B14, ORC5, SLC6A4, DUSP14, GABRA6, BRDT, GBX1, RAB6C, HRH2, DSCAML1, HAND1, COL21A1, SYNE3, HEY2, NBL1, COL22A1, MEIS1, PSD2, GALNT18, S1PR3, RASSF5, MAGEC3, TSHZ3, RPH3A, OAF, PDGFA, TPGS1, GRM3, VAX1, TNMD, C10orf71, TCEAL5, ILK, MANEA, RWDD1, ANO7, COL4A1, QPCT, RIPPLY1, AKR1B1, CD52, PLCL1, RP1, DKK3, FBXL6, GATA5, SHISAL2A, ACOT1, SLC5A12, HHEX, MACIR, ZC3H11B, TMEM170B, GALNT10, SMIM24, CXCL6, ATP12A, SLC16A14, PAX6, ADGRD1, DGKG, PACSIN1, ENPP4, GDF6, ARMC7, NOS1, CHN2, APOL3, DGAT2, NFAM1, EPHA3, HNF1B, COL6A5, LURAP1L, APLNR, SLC37A1, TMC5, EPPK1, SIX3, SEMA3D, NFIA, RGMA, DSCAM, ABLIM3, BRINP1, KCNQ1, ST6GALNAC3, FSTL5, PRSS16, GPRIN2, MEGF6, SFN, PLAU, STMN2, CCDC177, CEBPE, MN1, EXOC6, LOXL3, TBC1D26, COL4A6, ZCCHC12, CD44, IQSEC3, PORCN, PCTP, PADI2, CACNB4, GFRA2, CCDC152, NEFM, TWIST2, RNASE1, AMMECR1, AMIGO2, EML5, NPY5R, SKIDA1, KCNH8, RPS24, SYT6, GNB3, FAM50B, FSTL4, SLC46A3, RFPL2, TMEM178B, CD70, TUSC1, PAX7, KCNH7, ATP8B3, TNFRSF11B, CCDC141, GATA4, AMOT, UBE2QL1, MXRA5, LBH, CYGB, EXOC3L2, TUBA4A, CENPF, CR1L, CNTFR, GFY, KCTD19, GIPR, TBX2, PCDHA7, SOX17, KIFC3, FKBP1C, ALDH1L2, ST6GALNAC5, BMP7, FIBCD1, NLRP2, RELL2, SVEP1, BCL6, DLGAP2, CRB3, MGLL, IER5L, RBM4B, TMEM198, GJA4, GLT1D1, MTSS1, CPLX2, DMBX1, SFRP2, EPHA6, SLC8A1, ADAMTS2, SLC36A2, GRM4, PTPRR, KCNH6, FGFR2, GNG2, LPAR6, MACC1, HMGN5, NELL1, L3MBTL4, FLRT2, STAMBPL1, SLC30A4, DCPH1, AFG2A, RUMY2, FGF19, PRELP, TWIST1, PAPPA, PTGER4, PTH1R, MAN1C1, TNFSF14, KCNA3, VGLL2, PABPC4L, HECW1, ALDH1A1, APOC1, NKX6-1, LRRC4C, PRRT2, EBF2, ZDHHC1, MICAL2, ELN, ABCC4, ITGA9, DCAF12L2, IDUA, ELAVL2, FILIP1L, KITLG, ABCD1, KIF4B, LLGL2, MYLK3, WLS, PKP3, PCDH20, SEMA3C, GPR137B, FBLN7, MYOCD, DES, LRRC32, CBR1, TMEM132E, EYA4, CACFD1, RGS7BP, DKK1, C5orf63, NR4A2, NTRK2, PDK1, TRIM4, SELENOT, BCL6B, BRSK2, CAMK2D, COL24A1, KHDRBS2, SLC9A5, NKX2-5, CFAP300, ZEB2, NEDD9, EPS8, TSLP, FBXL7, TGFA, CPB1, FAM135B, RASGRF2, SYNJ1, IFIT2, FA2H, MSX1, CREB3L1, PAQR6, SERPINF2, EFEMP1, ATPAF2, KLK6, VSIG1, DACH1, CACNA1C, EHHADH, MX2, TLE6, MDGA1, CXCL12, PPP1R9A, PHYHIP, PDGFC, WNT2B, MPP7, IFI6, CTNND2, RAPGEF5, ADAMTS15, MORC4, MAB21L2, HDC, PLEKHA6, ZNF726, SLC40A1, CAPN14, SERPINA1, MYH11, IRAK4, IGFBP3, SNAI2, REEP2, PCDHGB4, BEST1, KANTR, PXDC1, ATP10A, DEXI, NGF, GDF10, CLN3, GABRP, CEBPD, KCNB1, AGL, ADGRG6, NME1-NME2, OVOL2, ME3, CTSF, ZDHHC15, FGF9, GPR83, PTGFR, DLL1, LEFTY2, ZSWIM5, ESRRG, PCSK9, MITF, FGFBP3, GPR151, CYP2B6, WNT9B, NFIC, RUBCNL, GLCE, SSUH2, FGF11, SEMA3A, CDH18, PDE1B, KCNH1, ST8SIA6, NAPRT, DOCK5, MGARP, MATN3, EPB41L4A, PCSK1N, DIO3, EFNA1, PODXL, KCNK17, SPRY3, SLITRK3, TM4SF18, MYC, H2BC15, CYP1B1, H4C11, ITGB7, CTNNA2, SETSIP, RHOD, ZFPM2, STXBP5L, GMCL2, EMB, LRRC63, CFC1, UNC5A, EFNB1, SLC16A10, CYP2C8, BCAT2, NME3, GPR39, DRC7, DPF3, GALNT14, CASZ1, C3, HES6, TLE2, LMOD2, CCDC182, HES1, PPFIBP2, ARHGAP4, E2F2, PIGQ, DPYD, TEX101, IL17D, CNTN1, SPAG6, NOTCH4, NEURL1B, PLEKHA7, LMTK1, CFAP54, HPCAL4, ZNF724, MESP2, SERPINE2, AIF1, ETV3L, GADD45G, CRABP2, GP6, GRIA1, TFEB, C3orf70, RPRM, HACD2, TMOD1, ABCC9, TYW3, SPTBN5, GPRASP3, RNF224, FHOD1, PPM1K, PLAAT5, CEBPZOS, ANO5, DOCK3, NUP210, EFNA5, LIMS2, ADGRG3, STT3B, PRICKLE1, RAB40A, RSPO4, KCNQ5, CACNA1A, IRX3, GAPT, MUC12, PAG1, ACRBP, KCNK12, ITIH2, RBFOX1, RAB17, ITGA8, CYRIA, DUSP9, TMEM229A, RASGRP3, USH2A, PRKD1, WSCD1, LMX1B, NTN5, PCDH8, TIPE1, NID2, ACKR3, AGBL4, ZNF628, LRRC55, ARHGEF4, WDR72, ANTKMT, LSAMP, MPZ, SLIT2, CXCL14, STK31, S100A13, JAKMIP3, LMNTD1, CHRNA3, BOLA2B, CRABP1, TMEM221, KCNJ5, RGMB, A2ML1, TNNC1, PRMT2IP, NODAL, NDUFAF2, MTNR1A, RGS2, DENND2C, ZNF843, ASPG, PEX5L, SEZ6L, CYP3A4, MAF, CDH12, GLIS3, LMO2, COL5A3, HS3ST2, ATP6V0E2, CRIP3, SLC44A3, TBX10, AZU1, PLGLB1, COL4A5, ARID5B, GASK1A, ONECUT2, GSTA1, SHISA6, GABRE, SARM1, CAMKMT, KCND2, ACSL1, TSHZ1, LEF1, SLC25A12, GUCY1A1, CNIH3, NIN, BCAS1, SAMD12, GPRC5C, MMP19, MAL2, FRZB, ART5, RIMBP3, CCDC34, ZNF48, CNR1, PANX2, THBS4, CYP3A43, RCAN1, SHTN1, ENTREP1, KREMEN2, VWF, NTRK3, MYH8, SLAIN1, NTM, DIRAS2, CLDN3, RAB37, PRKCQ, RAPGEF3, IGFL3, ANGPT1, ELAVL4, LRIT2, IL23R, COX6B2, NME8, TMEM141, GRIK4, BNC1, GATA3, ATOSA, H2BC18, PUS7L, OLFM1, IMPA1, HNRNPA1L3, CLDN24, ANPEP, LEFTY1, C11orf65, UNC13C, EDN1, TDRD7, NRG2, ASPDH, DCAF12L1, TRIM67, ENPP2, IRX5, CHODL, UNC79, ZGRF1, MYOT, AQP3, CAPN13, RFK, PRIMA1, ULBP1, FZD8, PRR16, C5, VIPR2, IFFO2, NCKAP1L, TAF1L, LGALS3BP, PLD5, SOWAHD, TPD52L1, PLCB1
